Source: Rummagene, which extracts columns of genes from supplementary tables. Genes are given as human symbols even where the study used another organism, and not in the table's order.

Genes (14): ZFP36 BUB1 MYH11 CENPF CDK1 POSTN ASPN PTTG1 BIRC5 SMC4 DPP4 CCNB1 BUB1B EZH2
Column: 12672_2023_Article_847.nxml--Gene_symbol
Caption: 14 genes more than or equal to four times (regarded as robust genes) (Table **5**)  The summary of 14 robust genesASPNBIRC5BUB1BUB1BCCNB1CDK1CENPFDPP4EZH2MYH11POSTNPTTG1SMC4ZFP36

Paper: PMC10730790
